Gene lists read by software from the paper's tables and supplementary files (Rummagene). Names were converted to human gene symbols, whatever the organism studied; row order is not kept.

Genes (6): ACHE, CDK2, ERAL1, PPARG, RXRA, SRC
Column: v1.xml-Table_3-Unnamed_0

Paper: PMC6598199
